Gene lists read by software from the paper's tables and supplementary files (Rummagene). Names were converted to human gene symbols, whatever the organism studied; row order is not kept.

Genes (1399): AATF, ABCD3, ABHD11, ABI2, ABI3BP, ABL1, ACAA1, ACAD11, ACBD3, ACBD5, ACIN1, ACLY, ACOX2, ACRBP, ACTB, ACTL6A, ACTL8, ACTN4, ACTRT2, ACVR1B, ADAM32, ADAMTS7, ADAR, ADD1, ADGRL4, ADIPOR2, ADNP2, ADRM1, AEBP2, AGBL5, AGO4, AHDC1, AIG1, AK5, AK9, AKAP6, AKT1S1, ALG2, ALKBH5, ALPL, AMD1, AMPD2, ANGPTL4, ANGPTL6, ANK3, ANKFY1, ANKLE2, ANKRD13D, ANKRD23, ANKRD37, ANKRD40, ANKRD52, ANKS1A, ANKS3, ANTXR2, AP1B1, AP2M1, AP2S1, APPBP2, ARCN1, ARF1, ARF6, ARFGAP2, ARFRP1, ARHGAP10, ARHGAP39, ARHGEF10L, ARHGEF11, ARHGEF3, ARHGEF37, ARHGEF4, ARID4A, ARL2, ARL5B, ARL6IP5, ARMC6, ARNT, ARPC5, ARRB2, ASB6, ASF1B, ASXL1, ASZ1, ATF7IP, ATG4D, ATMIN, ATP13A3, ATP1A1, ATP2A2, ATP5F1B, ATP6V1E1, ATP9A, ATRAID, ATXN7L1, AURKA, B2M, BAD, BAHD1, BBS1, BBS12, BCAR1, BCAT2, BCKDK, BCL6, BCS1L, BICD2, BICDL1, BIRC6, BLOC1S4, BLOC1S6, BLZF1, BNIP3L, BOC, BOP1, BPIFA3, BRCA2, BRD1, BRMS1, BRSK1, BRSK2, BSCL2, BSDC1, BSG, BTBD10, BTD, BTF3, BUB1B, BUB3, BUD13, BYSL, C11orf42, C11orf58, C14orf119, C16orf82, C19orf12, C1QTNF3, C1R, C1S, C2orf42, C2orf69, C3orf62, C5orf15, CAAP1, CABYR, CACNA1B, CALCOCO1, CAMK2G, CAMLG, CANX, CAPN3, CAPNS1, CAPRIN2, CBFA2T2, CBX1, CBX6, CCAR2, CCDC116, CCDC181, CCDC185, CCDC196, CCDC30, CCDC73, CCDC85C, CCDC86, CCDC87, CCDC90B, CCNC, CCNL1, CCNY, CCS, CCT2, CCT3, CCT6A, CCT7, CDC14B, CDC37L1, CDC42BPB, CDC42EP4, CDC42SE1, CDC5L, CDCA2, CDCA4, CDK13, CDK6, CDK9, CDKN1B, CDKN2AIP, CDNF, CDV3, CELSR3, CEMIP2, CEMP1, CENPW, CEP250, CEP295, CEP57, CEPT1, CES2, CETN3, CFAP20DC, CFAP221, CFAP36, CFAP68, CHCHD4, CHD1, CHD3, CHD4, CHD6, CHD9, CHKA, CHPF, CHPF2, CIAO1, CIBAR1, CIC, CILP2, CINP, CIRBP, CISD3, CIZ1, CLASP1, CLASRP, CLCC1, CLDN11, CLDN5, CLGN, CLIP2, CLK1, CLN8, CLTB, CMC2, CMTM1, CMTM6, CMTR1, CNIH1, CNNM1, CNNM3, CNOT1, CNPPD1, CNPY3, COA5, COIL, COL17A1, COL3A1, COL5A2, COL9A3, COLGALT1, COMMD1, COPE, COPG1, COPS2, COPS7B, COPZ1, COX18, COX6B1, CPEB1, CPEB2, CPEB3, CPLX3, CPOX, CPSF4, CPSF6, CPSF7, CRAT, CREBZF, CRIP3, CRK, CRY2, CSDE1, CSK, CSNK1G2, CSRNP2, CTAGE1, CTCFL, CTDP1, CTNND1, CUL2, CUL3, CUL7, CUX1, CX3CL1, CXXC1, CYB5D1, CYC1, CYP2R1, CYTH2, DAB2IP, DAD1, DALRD3, DAZAP1, DAZAP2, DBN1, DCAF12, DCAF15, DCAF4L2, DCAF5, DCAKD, DCHS1, DCP1A, DCTN4, DCUN1D1, DDB1, DDIT3, DDX17, DDX20, DDX24, DDX28, DDX39A, DDX42, DDX47, DDX56, DEF6, DEFB119, DENND1A, DEPDC5, DERL1, DESI2, DGAT2, DGKE, DGKZ, DHX30, DHX33, DHX38, DIABLO, DIAPH1, DIP2C, DIXDC1, DLG4, DMAC2, DNAH1, DNAH3, DNAJC10, DNAJC11, DNAJC18, DNAJC2, DNAJC4, DNAL1, DNM2, DOCK9, DOK3, DOP1B, DPAGT1, DPP10, DPYSL5, DSTN, DTNB, DTNBP1, DTX2, DUS2, DUSP23, DVL3, DYNC1H1, E2F1, ECD, ECSIT, ECT2, EEA1, EEF1D, EEF2, EEFSEC, EFCAB8, EFHD2, EFR3A, EGLN2, EHD1, EHD2, EID2, EIF3D, EIF3G, EIF4A1, EIF4E, EIF4G3, EIF5A, ELAVL1, ELAVL2, ELL3, ELOF1, ELOVL5, EMC1, EMC3, ENG, ENO2, ENPP2, EP300, EPAS1, EPB41, EPHB4, EPM2A, EPM2AIP1, ERAL1, ERBB2, ERF, ERGIC1, ERMP1, ERRFI1, ESF1, ETF1, ETFA, EXD2, EXOC6, EXOSC3, EXOSC8, EZH1, EZH2, FAF1, FAH, FAM117A, FAM120AOS, FAM131A, FAM135A, FAM193A, FAM222A, FAM53B, FAM53C, FAM78A, FAM91A1, FANCI, FARSA, FARSB, FASTK, FBN1, FBRS, FBXL12, FBXL20, FBXO21, FBXO24, FBXO33, FCHO2, FEM1A, FEM1B, FEM1C, FHL3, FIG4, FIRRM, FIS1, FKBP15, FKBP4, FKBP6, FKRP, FLII, FNDC11, FNDC3A, FNDC5, FNDC8, FOXJ2, FOXJ3, FOXN4, FRMD8, FSCN1, FSD1, FSIP1, FSTL1, FUS, FUT8, FYRD1, FYTTD1, GAK, GAL3ST3, GALK2, GAMT, GANAB, GAPDH, GART, GAS2L1, GATAD2A, GATB, GATC, GBA2, GBE1, GBF1, GCKR, GDAP1, GDE1, GDF9, GET4, GFOD2, GGT7, GIGYF2, GK2, GLB1, GLE1, GMPPB, GMPR, GMPR2, GNPNAT1, GOLGA1, GOLGA2, GOLGA3, GOLGA4, GOLGA5, GOLGA7, GOLGB1, GOLPH3, GOLPH3L, GOLT1B, GORASP2, GOSR1, GOT1, GPBP1, GPBP1L1, GPR135, GPR37, GPS1, GPS2, GPX4, GRB14, GRIN2D, GRINA, GRK2, GRK6, GTF2F2, GTF3A, GTF3C5, GYG1, H2AJ, H2AX, HACD3, HACE1, HAUS6, HAX1, HBEGF, HCN4, HDLBP, HECTD4, HELQ, HERC5, HEXB, HEXIM1, HGFAC, HIF1A, HMG20A, HMGCL, HMGCR, HMGN2, HMGXB4, HNRNPA2B1, HNRNPA3, HNRNPL, HNRNPM, HNRNPUL1, HOXB3, HSDL1, HSP90AA1, HSP90AB1, HSP90B1, HSPA2, HSPA5, HSPA8, HSPA9, ICA1, IFFO1, IFT122, IFT22, IFT57, IFT74, IL1R1, ILF3, INAFM2, INPP1, INTS3, IPO13, IPO4, IPO5, IPO7, IQCC, IQCF1, IQCM, IRF2BPL, IRGC, ISG20L2, ITGAV, ITPRID2, ITPRIPL1, IVNS1ABP, JAG2, JAK1, JAM3, JAZF1, JDP2, JKAMP, JMJD4, JUP, KAT6A, KATNBL1, KCNH2, KCNU1, KCTD13, KCTD17, KCTD2, KCTD3, KDM2A, KDM4D, KDM5B, KHDRBS3, KHSRP, KIAA0319L, KIAA1328, KIDINS220, KIF18A, KIF21A, KIF5A, KIF5C, KIFC3, KLHDC9, KLHL11, KLHL21, KLHL22, KLHL26, KLHL7, KMT2D, KPNA1, KRTCAP2, LACC1, LACTB, LAMB2, LARP4B, LARP7, LIMA1, LIMK1, LIMK2, LIPA, LMAN1, LONRF1, LONRF2, LRP1, LRRC34, LRRC36, LRRC41, LRRC75A, LRRC8B, LRRFIP1, LRRK1, LSM4, LTBP3, LUC7L, LYAR, LYRM7, LYZL4, LYZL6, LZIC, LZTS2, MAGEF1, MAK16, MAMDC4, MAP2K5, MAP2K7, MAP3K11, MAP3K4, MAPK8IP3, MAPRE1, MAPRE2, MAPRE3, MARK2, MAST2, MAST3, MAT2A, MAT2B, MBD3, MBD3L1, MCCC1, MCL1, MCM3, MCM5, MDN1, MED13L, MED22, MEF2D, MEIOC, METTL14, METTL3, MEX3B, MFSD6, MGAT1, MGST2, MICU2, MIER2, MIIP, MIMS1, MINDY3, MIS18A, MIS18BP1, MKRN1, MLEC, MLF1, MLH1, MLLT10, MLYCD, MMADHC, MNS1, MOB2, MOGS, MON1A, MORC3, MPC2, MPDU1, MPHOSPH8, MROH1, MRPL14, MRPL22, MRPS15, MRPS16, MRPS24, MRPS25, MRPS27, MRPS5, MRPS6, MS4A6E, MTA1, MTERF1, MTF1, MTOR, MTPN, MTRF1, MTRFR, MTX1, MXI1, MYBBP1A, MYBL2, MYH11, MYH7B, MYPOP, NAA16, NAA50, NACA, NADK2, NAGK, NAP1L4, NAT9, NAV1, NBAS, NCBP2, NCKAP5L, NCOA1, NDRG2, NDUFB1, NDUFB7, NDUFS7, NEK9, NELFA, NELFB, NEO1, NF1, NFAT5, NFE2L1, NFKBIA, NFS1, NFX1, NFYB, NGRN, NIPA1, NIPSNAP2, NISCH, NKIRAS1, NMT1, NOC2L, NOL9, NOSIP, NOTCH2, NR1D2, NR2C2, NR3C1, NR4A1, NR5A1, NRDE2, NRXN2, NSD1, NSD2, NSMF, NTPCR, NUCB1, NUCKS1, NUDC, NUDT16, NUDT3, NUMA1, NUMBL, NUP153, NUP160, NUP210, NUP42, NXF1, OAZ1, ODC1, ODF1, OLFM1, ORMDL3, OSBPL2, OSBPL9, OSMR, OTUD4, OXR1, OXSR1, PABPC4, PACS2, PAFAH1B2, PAICS, PAM, PAM16, PAN2, PAPOLA, PAQR3, PARK7, PARP9, PBK, PBRM1, PCBD1, PCED1A, PCED1B, PCF11, PCNA, PCNP, PCSK6, PCYT2, PDCD4, PDE2A, PDLIM7, PDZD8, PEAR1, PEBP1, PER2, PES1, PET100, PEX10, PEX13, PEX14, PEX2, PEX5, PFN4, PGBD5, PGBDF, PGP, PHAF1, PHB1, PHC2, PHETA1, PHF20L1, PHF5A, PHF7, PHLPP1, PHPT1, PHRF1, PIAS4, PIBF1, PID1, PIGC, PIGH, PIGV, PIH1D2, PIP4K2C, PIP4P1, PIP5K1A, PITPNM2, PIWIL2, PIWIL4, PKD1, PKM, PKN2, PKP4, PLAAT5, PLCD1, PLCD4, PLCL2, PLD3, PLEKHG4, PLEKHH1, PLEKHM2, PLIN3, PLPP6, PMM2, PMP22, PMPCA, PMPCB, PNISR, PNN, PNRC1, POC1A, POC5, PODXL2, POLD3, POLE3, POLG, POLG2, POLL, POLR1G, POLR2A, POLR2C, POLR2L, POLR3E, POLR3F, POM121L2, POP5, POU2F1, PPIP5K1, PPM1E, PPM1J, PPME1, PPP1CC, PPP1R12B, PPP1R37, PPP2CA, PPP2R1A, PPP2R5A, PPP4R3A, PPP6R1, PPTC7, PRCC, PREB, PRIM1, PRIM2, PRKAR2A, PRKCSH, PRM3, PROSER1, PRPF31, PRPF40B, PRRX1, PRRX2, PSMA6, PSMB4, PSMB7, PSMD12, PSMD14, PSMD5, PSMD8, PSME3IP1, PSME4, PSMF1, PSMG2, PSMG3, PTBP3, PTCD1, PTDSS2, PTGES, PTGES2, PTGES3, PTK7, PTP4A1, PTP4A2, PTPN14, PTPN18, PTPRU, PUM1, QARS1, QPCTL, QSER1, R3HDM2, RAB21, RAB7A, RAN, RAP1GDS1, RAVER1, RBFOX3, RBM12, RBM14, RBM47, RBM5, RBMXL1, RC3H1, RC3H2, RCC1, RCN2, RECQL4, REEP4, RETREG2, REXO1, REXO4, RFFL, RGCC, RGS12, RGS6, RHBDD2, RHOA, RHOF, RHOQ, RIC8A, RILPL1, RIMKLB, RIN3, RIPOR1, RLF, RMI2, RMND5A, RMND5B, RNASEH1, RNASEH2C, RNF103, RNF123, RNF181, RNF185, RNF19B, RNF20, RNF26, RNF34, RNF40, RNLS, RNMT, ROBO1, RORA, RPIA, RPL15, RPL26L1, RPL37A, RPN1, RPN2, RPS12, RPS16, RPS17, RPS3A, RPS5, RREB1, RRM1, RRP1, RRP36, RSL24D1, RTN3, RTTN, RUBCN, RXRA, RYBP, RYR1, S100PBP, SAAL1, SAFB, SALL4, SARNP, SART3, SAXO4, SBF2, SCCPDH, SCD, SCYL1, SDHAF3, SEC14L1, SEC16B, SEC22A, SEC23B, SEC24B, SEC24C, SEC63, SELENOP, SENP5, SERINC3, SERP1, SESTD1, SETD5, SF1, SF3A1, SF3A2, SF3A3, SF3B1, SF3B2, SFPQ, SGCB, SGK1, SGSM2, SGTA, SH2B1, SH2B3, SH2D3C, SH3BP2, SH3RF2, SHARPIN, SHC1, SHCBP1L, SHISA5, SHPRH, SHQ1, SIL1, SKIL, SLBP, SLC22A23, SLC25A11, SLC25A22, SLC25A28, SLC25A31, SLC25A32, SLC25A35, SLC25A42, SLC25A46, SLC26A6, SLC38A6, SLC3A2, SLC43A1, SLC4A11, SLC4A8, SLC5A3, SLC6A16, SLC6A6, SLC6A9, SLC7A1, SLK, SLMAP, SLX4, SMARCA2, SMARCA4, SMARCD3, SMARCE1, SMIM20, SMIM29, SMYD2, SMYD5, SNAP23, SNAPIN, SNF8, SNRNP40, SNRNP70, SNRPA, SNRPA1, SNRPD3, SOBP, SON, SORBS3, SOS2, SOX12, SOX13, SP3, SPAG9, SPART, SPATA31G1, SPATA31H1, SPATC1, SPCS1, SPEN, SPESP1, SPG11, SPICE1, SPINDOC, SPNS1, SPPL3, SPRTN, SPSB3, SPTBN2, SRC, SRP9, SRPK2, SRPRA, SRRM2, SRSF5, SRSF6, SS18L1, SSMEM1, ST13, STAMBPL1, STARD3, STAT2, STAT3, STIL, STIM1, STIM2, STIMATE, STIP1, STK4, STK40, STOML1, STPG4, STRA6, STRADA, STRN4, STX16, STX18, STX5, STXBP3, SUFU, SUGP2, SUPT20H, SURF4, SYCP1, SYCP2, SYNE1, SYNGR2, SYNPO, SYTL1, TAB2, TADA3, TAF10, TBC1D10A, TBC1D10B, TBC1D14, TBC1D32, TBL3, TBX1, TCERG1, TCF12, TCF7L2, TCHP, TCP11L1, TDRD6, TEKT2, TENT2, TENT5C, TERF2IP, TESK1, TEX15, TEX38, TEX44, TFAM, TFG, TFIP11, TGFBR2, THAP9, TIA1, TIMM17A, TIMMDC1, TJAP1, TK2, TKTL2, TLE4, TLN1, TM9SF3, TMED10, TMEM123, TMEM131, TMEM147, TMEM161A, TMEM167A, TMEM167B, TMEM170A, TMEM186, TMEM230, TMEM231, TMEM38A, TMEM39A, TMEM60, TMEM67, TMEM9B, TMPRSS12, TMX3, TNFAIP1, TNIP1, TNKS2, TNPO1, TNPO3, TNRC18, TNRC6B, TOMM22, TOMM70, TOP2A, TOP2B, TOP3A, TP53BP2, TP53I11, TP53TG5, TPGS1, TPM3, TPR, TPRG1L, TPT1, TRA2A, TRAF7, TRERF1, TRIM17, TRIM28, TRIM3, TRIM36, TRIM59, TRIP12, TRIP4, TSACC, TSC1, TSC22D1, TSGA13, TSLIG2, TSNAXIP1, TSPYL4, TSPYL5, TSR1, TSSC4, TSSK2, TSSK6, TTC31, TTF1, TTK, TTLL1, TTYH1, TUBA3C, TUBGCP3, TUSC3, TUT4, TWNK, TXLNA, TXNDC15, TXNIP, TXNRD1, U2AF2, UBA2, UBAP2, UBE2G1, UBE2I, UBE2L6, UBE2Q2, UBE2Z, UBE3B, UBE4B, UBFD1, UBN1, UBR1, UBTF, UBXN2B, UNC119, UNC119B, UNC13B, UNC13C, UNK, UNKL, UPF1, UPF2, UQCC1, URM1, USP12, USP16, USP19, USP2, USP21, USP39, USP5, UVRAG, VAMP3, VASN, VASP, VCP, VDAC3, VIRMA, VPS13D, VPS37B, VPS39, VWA3A, WDR20, WDR26, WDR35, WDR48, WDR53, WDR73, WDR83OS, WIPF2, WIPF3, WIZ, WRN, XPO1, YAP1, YARS1, YBX3, YIF1A, YIF1B, YIPF3, YLPM1, YME1L1, ZACN, ZBED4, ZBED8L, ZBTB26, ZBTB37, ZBTB44, ZC3H7A, ZC3H7B, ZCCHC10, ZCCHC17, ZCCHC3, ZCWPW1, ZCWPW2, ZDHHC23, ZFTRAF1, ZFYVE21, ZGPAT, ZHX3, ZKSCAN1, ZKSCAN2, ZMYND10, ZMYND8, ZNF12, ZNF207, ZNF248, ZNF251, ZNF26, ZNF280D, ZNF3, ZNF329, ZNF335, ZNF362, ZNF385C, ZNF395, ZNF444, ZNF451, ZNF507, ZNF512, ZNF516, ZNF518B, ZNF627, ZNF644, ZNF653, ZNF668, ZNF7, ZNF700, ZNF770, ZNF777, ZNF787, ZNF844, ZNF853, ZNRF3, ZYG11B
Column: 41467_2020_20087_MOESM11_ESM.xlsx-Supplementary_Data_8B-MohammadiVg_TESTIS
Caption: S-LDSC. We determined that the non-coding annotations retained the bulk of the overall signals (**8**)  Supplementary Dataset 8

Genes (1402): AAMP, AARS1, AASDHPPT, AATF, ABCA2, ABCC10, ABL1, ABT1, ACAA1, ACACA, ACAD10, ACBD3, ACD, ACIN1, ACKR1, ACLY, ACSBG1, ACTB, ACTG1, ACTN1, ACTN4, ACTR1A, ACVR1B, ADAMTSL4, ADAR, ADD1, ADD3, ADGRA2, ADGRL2, ADH5, ADIPOR2, ADISSP, ADRM1, AFG3L2, AGFG2, AGO4, AGPAT2, AHNAK, AHR, AIP, AK1, AKR1A1, AKR7A2, AKT1S1, AKT2, ALAS1, ALDH1A1, AMOTL1, AMPD2, ANAPC15, ANAPC16, ANAPC5, ANGPTL6, ANKRD13A, ANKRD23, ANKS1A, ANKS3, ANTXR1, ANXA11, ANXA2, ANXA6, AP1G2, AP1M1, AP2A1, AP2B1, AP2M1, AP2S1, AP3D1, AP5M1, AP5S1, APBB3, APEH, APEX1, APH1A, APLP2, APMAP, ARCN1, ARF3, ARF6, ARFGAP2, ARFRP1, ARGLU1, ARHGAP10, ARHGAP18, ARHGAP35, ARHGDIA, ARHGEF1, ARHGEF17, ARHGEF2, ARHGEF40, ARID1A, ARL2, ARL2BP, ARL6IP1, ARMC5, ARMC6, ARPP19, ARRDC3, ASCC2, ASPH, ATAD3A, ATG101, ATG13, ATG2A, ATG4D, ATG9A, ATP13A1, ATP2A2, ATP5PO, ATP6V0D1, ATP6V1E1, ATRAID, ATXN7L3, AURKAIP1, AXIN1, AXL, B2M, B9D1, BAD, BAG3, BAG5, BAP1, BAZ2A, BCAM, BCL3, BCL6B, BIRC2, BLOC1S6, BLVRB, BMP1, BMS1, BRD1, BRD3OS, BRD9, BRMS1, BRPF3, BSCL2, BSDC1, BSG, BTD, BTF3, BUB3, BUD13, BUD31, BYSL, C12orf76, C19orf53, C1QA, C1QC, C1R, C1S, C1orf35, C2CD5, C5orf24, C8orf82, CAB39, CACYBP, CAD, CALCOCO1, CALD1, CALM1, CALM3, CALU, CAMLG, CANX, CAP1, CAPN1, CAPNS1, CAPRIN1, CARD10, CASKIN2, CAV1, CAVIN1, CBFA2T2, CBX4, CBY1, CC2D1A, CCAR2, CCDC106, CCDC12, CCDC159, CCDC24, CCDC9, CCN1, CCN2, CCND3, CCNG1, CCNI, CCNL2, CCNT1, CCS, CCT7, CD14, CD248, CD74, CD81, CDC37, CDC42BPB, CDC42EP1, CDC42EP2, CDC42EP4, CDC50A, CDC50B, CDIPT, CDK14, CDK2AP2, CDKN1B, CDKN2AIP, CDV3, CEBPB, CELF1, CENPT, CEP131, CERS2, CES2, CFAP36, CFDP1, CHD2, CHKA, CHPF, CHPF2, CHRD, CHST12, CIC, CIRBP, CISH, CITED2, CIZ1, CKAP4, CLASP1, CLASRP, CLEC11A, CLIC4, CLIP1, CLK1, CLN3, CLPP, CLSTN1, CLTA, CLTB, CMAS, CMTM7, CNBP, CNOT12, CNOT3, CNPPD1, COASY, COL3A1, COL9A2, COMMD1, COPA, COPE, COPG1, COPS6, COPS7A, COPS7B, COPS8, COPZ1, CORO1A, COX4I1, COX6B1, COX6C, COX7A2, CPE, CPNE2, CPSF4, CPTP, CREB3L2, CREG1, CRK, CRLS1, CRTC2, CSDE1, CSNK1A1, CSNK1E, CSNK1G2, CSNK2A1, CSRNP1, CTDSP1, CTF1, CTNNA1, CTNNBIP1, CTNND1, CTSD, CTTN, CUEDC2, CUL2, CUL3, CUL5, CUL9, CXCR5, CXXC1, CXXC5, CYB561, CYB5R1, CYCS, DAD1, DAG1, DALRD3, DAZAP2, DBNDD2, DCAF15, DCAF8, DCTN1, DDB1, DDIT3, DDIT4, DDOST, DDX17, DDX19A, DDX23, DDX39B, DDX41, DDX49, DDX5, DDX54, DDX56, DEAF1, DEK, DENND2B, DENR, DERL1, DGCR6L, DGUOK, DHX29, DHX30, DHX9, DIABLO, DIAPH1, DMAC1, DNAJA3, DNAJB12, DNAJB6, DNAJC1, DNAJC11, DNAJC17, DNAJC5, DNASE2, DNM2, DOHH, DPH7, DPP9, DR1, DST, DSTN, DTNB, DUS1L, DUSP1, DUSP14, DUSP23, DUSP3, DVL1, DVL2, DVL3, DYNC1H1, DYNLL1, DYNLL2, DYRK1A, E2F4, E4F1, ECE1, ECH1, ECSIT, EDEM2, EEF1B2, EEF1D, EEF2, EEF2K, EFEMP2, EGFL7, EGLN2, EGR1, EHD1, EHD2, EIF2B1, EIF3D, EIF3G, EIF4A1, EIF4A2, EIF4G1, EIF5A, EIF5B, ELN, ELOA, ELOF1, ELOVL1, ELP3, EMC3, ENG, ENSA, EP400, EPAS1, EPB41L2, EPN1, EPS8, ERBB2, ERBB3, ERGIC1, ERGIC2, ERGIC3, ERRFI1, ESAM, ESYT1, ETFB, EVI5L, EZH1, FAF1, FAM111A, FAM120A, FAM167B, FAM168B, FAM174C, FAM234A, FAM32A, FAM53B, FAM8A1, FANK1, FARSA, FARSB, FASTK, FBRS, FBRSL1, FBXL12, FBXL14, FBXL3, FBXW2, FBXW5, FBXW9, FDXR, FHOD1, FKBP15, FKBP1A, FKBP2, FKBP4, FKBP5, FKBP8, FLII, FLOT2, FNBP4, FNDC3A, FOS, FOSB, FRMD8, FSTL1, FTH1, FTO, FUBP1, FUS, FYTTD1, FZD1, G3BP2, GABARAPL1, GABPB2, GALK2, GANAB, GAPDH, GAPVD1, GATAD1, GATD1, GBF1, GET4, GGA1, GGA3, GGT7, GHDC, GIMAP1, GIPC1, GIT1, GJA1, GLIS2, GLOD4, GLRX, GLT8D1, GLUD1, GMPPA, GNAI2, GNB1, GNB2, GNG11, GNG12, GNL3, GNS, GOLGA2, GOLPH3, GON4L, GORASP2, GPAA1, GPAT4, GPBP1L1, GPI, GPS1, GPS2, GRINA, GRN, GRSF1, GSTO1, GTF2A2, GTF3C1, GUK1, H2BC21, HACL1, HACL2, HADH, HADHA, HARS2, HAS3, HAUS5, HCFC1R1, HDAC3, HDGF, HDGFL2, HDLBP, HERC1, HEXB, HEYL, HGS, HGSNAT, HINT1, HIP1R, HM13, HMG20B, HMGB2, HMGCL, HMGN4, HNRNPA2B1, HNRNPA3, HNRNPAB, HNRNPDL, HNRNPF, HNRNPH1, HNRNPH3, HNRNPL, HNRNPM, HNRNPR, HNRNPUL1, HOOK2, HOOK3, HP1BP3, HR, HSP90AA1, HSP90AB1, HSPA5, HSPA8, HSPA9, HTATIP2, HTRA1, HYAL2, HYOU1, HYPK, IARS1, ID2, ID3, IER2, IER3IP1, IFI35, IFNGR1, IFRD2, IFT57, IFT80, IGFBP4, IGSF8, IK, IKBKB, IL1R1, IL6ST, ILF3, ILK, ILRUN, IMMT, IMP4, IMPDH1, ING4, INPP5A, INPP5J, INPPL1, INTS11, INTS15, IP6K1, IPO13, IPO5, IRF2BP2, IST1, ITGB1, ITPRID2, ITPRIP, ITPRIPL2, JADE2, JAZF1, JDP2, JMJD6, JOSD1, JOSD2, JUN, JUNB, JUND, KANSL3, KAT2A, KATNB1, KATNIP, KCTD11, KCTD2, KCTD3, KDELR1, KDM2A, KDM6B, KHSRP, KIAA1191, KIF13B, KIF1C, KIFC2, KLC2, KLC4, KLF13, KLHDC3, KMT2B, KMT2C, KMT2D, KMT2E, KMT5B, KRIT1, KRT8, KTN1, KXD1, LAMA5, LAMB2, LAMP1, LAMTOR2, LAMTOR4, LAPTM4A, LARP1, LARP4, LARP7, LCAT, LDB1, LENG8, LETM1, LGALS1, LGMN, LIMCH1, LMAN1, LMAN2, LMBRD1, LMNA, LMNB2, LONP1, LRP1, LRRC1, LRRC41, LRRC75B, LSM10, LSM4, LTBP3, LTBP4, LUC7L, LY6E, LZTS2, MACROD1, MACROH2A1, MAF1, MAFB, MAGEF1, MAL2, MAN2A2, MAP1LC3A, MAP2K1, MAP2K2, MAPK1, MAPK14, MAPK3, MAPKAPK2, MAPRE1, MARCHF6, MARCHF9, MARK2, MAT2A, MAT2B, MAZ, MBD1, MBD3, MCAM, MCL1, MCM3, MCM7, MDH2, MEA1, MED25, MEGF9, MEN1, MEPCE, METAP2, METTL3, MFF, MFN2, MICALL1, MIGA2, MINDY1, MISP3, MKNK1, MKNK2, MKRN1, MLEC, MLLT1, MLLT10, MLLT6, MMADHC, MMP14, MMP2, MNT, MOB2, MORN2, MPC2, MPHOSPH8, MPI, MRFAP1, MRFAP1L1, MRPL12, MRPL22, MRPL28, MRPL37, MRPL38, MRPL4, MRPL40, MRPL53, MRPS16, MRPS24, MRPS26, MRPS27, MRPS34, MRPS35, MRPS6, MSL1, MSRB2, MTA1, MTF2, MTMR12, MTPN, MXI1, MYADM, MYC, MYCBP2, MYCT1, MYH11, MYH14, MYH9, MYL12A, MYL12B, MYLIP, MYO1D, NAA16, NACA, NAPA, NARS1, NAT10, NCDN, NCOA5, NDOR1, NDRG2, NDRG3, NDUFA7, NDUFB10, NDUFB7, NDUFB9, NDUFS7, NEIL1, NELFB, NENF, NFATC3, NFE2L1, NFIA, NFIC, NFIL3, NFKB2, NFKBIA, NFS1, NGRN, NHSL3, NIBAN2, NIFK, NISCH, NKTR, NME3, NOL3, NOP10, NOSIP, NOTCH2, NOTCH3, NPNT, NR1D1, NR1D2, NR1H2, NR4A1, NRP1, NRSN2, NSMCE3, NT5C2, NUBP1, NUBP2, NUCB1, NUCKS1, NUCLEOLIN, NUDC, NUDT1, NUDT16, NUDT22, NUDT8, NUFIP2, NUMA1, NUMBL, NUP188, NUPR1, NVL, NXF1, OAZ1, OGDH, ORMDL3, OSBP, OSBPL1A, OSR1, OTUD4, P3H1, P4HB, PABPN1, PACRGL, PACS1, PACS2, PAK2, PALMD, PAN2, PARD3B, PATL1, PBXIP1, PCBP1, PCBP2, PCBP4, PCCA, PCDH1, PCED1A, PCNP, PCYT2, PDCD4, PDCD6IP, PDF, PDGFB, PDIA3, PDIA4, PDIA6, PDS5A, PEA15, PEMT, PER1, PES1, PEX19, PEX3, PFDN1, PFKM, PFN1, PHB1, PHC2, PHF2, PHLDB1, PHRF1, PI4KB, PIAS3, PIGU, PIK3C3, PINK1, PIP4P1, PJVK, PKM, PKN1, PLA2G15, PLD3, PLEKHA5, PLEKHB2, PLEKHJ1, PLEKHM2, PLOD1, PLPP3, PMPCA, PMPCB, PNN, PNPLA2, PNRC1, PNRC2, POGLUT3, POLDIP3, POLR2A, POLR2K, POLR2L, PPARD, PPIA, PPL, PPP1R12A, PPP1R37, PPP1R3E, PPP2CA, PPP2R1A, PPP2R5B, PPP4R1, PPP4R3A, PPP6R1, PPP6R3, PPRC1, PRCP, PRDX3, PRDX5, PRKAR1A, PRKCD, PRKCSH, PRKD2, PRKDC, PRMT2IP, PRPF18, PRPF19, PRPF38B, PRPF40B, PRPF8, PRR14, PRSS8, PSMA6, PSMA7, PSMB1, PSMB3, PSMB4, PSMB6, PSMC5, PSMD14, PSMD3, PSMD4, PSMD8, PSMG3, PTBP1, PTCH2, PTGES2, PTGES3, PTOV1, PTPA, PTPN3, PXN, QARS1, QPCTL, RAB11B, RAB11FIP3, RAB18, RAB1A, RAB1B, RAB4B, RAB5C, RAB7A, RABAC1, RABEPK, RABGGTA, RABL6, RACK1, RAD23A, RAD23B, RAMP2, RARG, RASAL2, RASGRP2, RAVER1, RBBP8, RBM14, RBM15B, RBM33, RBM34, RBM5, RBPJ, RC3H1, RCCD1, RCOR3, RDH11, RDH14, RELA, RETREG2, REXO1, REXO4, RFC2, RFXANK, RGP1, RGS10, RGS16, RHBDD2, RHOA, RHOG, RHOQ, RHOT1, RHOT2, RIOK3, RIPK1, RND1, RNF121, RNF135, RNF181, RNF185, RNF187, RNF220, RNF38, RNPEPL1, RNPS1, RPL13A, RPL15, RPL26L1, RPL27A, RPL3, RPL30, RPL32, RPL35, RPL37A, RPL7A, RPL8, RPN1, RPN2, RPS12, RPS15, RPS16, RPS17, RPS21, RPS24, RPS25, RPS5, RRAGC, RRAS, RRP8, RSRP1, RTCA, RTCB, RTKN, RTN3, RUNDC1, RXRA, S100A13, SAFB, SAP30BP, SARAF, SARS1, SART3, SBDS, SCAF1, SCAMP2, SCUBE3, SCYL1, SDC2, SDF2L1, SDF4, SDHAF2, SEC23IP, SEC24C, SEC61A1, SEC63, SEL1L, SELENOF, SELENON, SELENOP, SEM1, SENP3, SEPHS2, SEPTIN9, SERGEF, SERINC1, SERINC3, SERPING1, SETD5, SF1, SF3A1, SF3A2, SF3B1, SF3B6, SFPQ, SGK3, SGSM2, SGTA, SH2B1, SH3D19, SH3GL1, SH3GLB1, SHARPIN, SHISA5, SHMT2, SIAH2, SIDT2, SIK2, SIK3, SIRT6, SKI, SKIC8, SLC12A4, SLC25A1, SLC25A11, SLC25A28, SLC25A35, SLC25A36, SLC26A2, SLC27A4, SLC35B1, SLC39A1, SLC39A14, SLC3A2, SLC52A2, SLC8B1, SLTM, SMAD7, SMAD9, SMAP1, SMARCA4, SMARCC2, SMARCD3, SMIM3, SMPD2, SNAPC2, SNAPIN, SND1, SNRNP200, SNRNP70, SNRPA, SNRPB2, SNRPD3, SNX2, SNX3, SNX33, SNX9, SON, SORBS3, SP1, SPACA6, SPCS1, SPEN, SPG11, SPHK2, SPIN1, SPINT1, SPINT2, SPPL2B, SPRYD3, SPSB3, SPTLC1, SQOR, SRC, SRCAP, SREBF1, SREBF2, SREK1IP1, SRF, SRP14, SRP68, SRP9, SRPRA, SRRM2, SRRT, SRSF2, SRSF3, SRSF4, SRSF5, SRSF6, SRSF9, SSB, SSH3, SSNA1, SSRP1, SSU72, ST13, ST6GALNAC6, STARD7, STAT1, STAT2, STAT3, STAU1, STING1, STK40, STOM, STT3B, STX12, STX16, STX5, STXBP1, SUGP2, SUMO3, SUN2, SUPT16H, SURF4, SUZ12, SYNCRIP, SYNGR2, SYNPO, SZRD1, SZT2, TADA3, TAF10, TAGLN, TAGLN2, TBC1D10B, TBC1D13, TBC1D17, TBL1XR1, TBL3, TCF7L2, TCTA, TCTN1, TEDC1, TEPSIN, TERF2IP, TESK1, TFDP1, TFG, TGFB1I1, TGFBR2, THRA, THRAP3, THTPA, TIAL1, TIMCC, TIMM9, TIMP2, TJAP1, TK2, TLE1, TLE5, TLN1, TM9SF4, TMBIM6, TMC8, TMED9, TMEM109, TMEM123, TMEM14C, TMEM184B, TMEM184C, TMEM204, TMEM214, TMEM222, TMEM231, TMEM234, TMEM237, TMEM243, TMEM254, TMEM259, TMEM87A, TMOD1, TMSB10, TMT1A, TMUB2, TNFRSF10B, TNFRSF12A, TNFRSF1A, TNFSF12, TNFSF13, TNIP1, TNRC18, TNS1, TNS2, TOB2, TOM1, TOM1L2, TOMM20, TOMM34, TOMM5, TOR1AIP2, TP53I11, TPD52, TPD52L2, TPM3, TPM4, TPR, TPRG1L, TPT1, TRADD, TRAF2, TRAF5, TRAF7, TREH, TRIM28, TRIM37, TRMT61A, TRRAP, TSLIG3A, TSLIG3B, TSPAN3, TSPAN5, TSPYL1, TTC19, TUBA1B, TUBB4B, TXLNA, TXNDC12, TXNIP, TXNRD1, TYROBP, U2AF2, UBA2, UBAC2, UBALD1, UBE2H, UBE2O, UBE2Q2, UBE2R2, UBE2Z, UBE4A, UBP1, UBTD2, UBTF, UCK1, UFM1, UGP2, ULK1, UNC119, UNC13B, UNK, UPF1, UQCR10, UQCR11, UQCRC2, UQCRQ, URM1, USF1, USP16, USP19, USP20, USP21, USP5, USP54, UST, UTP20, VAMP8, VASN, VAT1, VCP, VDAC3, VGLL4, VIRMA, VKORC1, VMP1, VPS13B, VPS13D, VPS25, VPS26C, VPS39, VPS4B, VPS52, VWA1, WASHC5, WBP2, WDR26, WDR33, WDR6, WDR7, WDR82, WDTC1, WIZ, WSB2, WTIP, XRCC5, XRCC6, YAE1, YAF2, YARS1, YDJC, YIF1A, YIPF2, YIPF3, YIPF4, YTHDF1, YWHAB, YWHAE, YWHAG, YWHAZ, ZACN, ZBTB4, ZC3H11A, ZC3H7B, ZDHHC1, ZDHHC12, ZEB1, ZER1, ZFAND5, ZFP36, ZFPM2, ZFTA, ZFYVE21, ZMYND8, ZNF106, ZNF22, ZNF251, ZNF282, ZNF326, ZNF358, ZNF362, ZNF444, ZNF516, ZNF524, ZNF580, ZNF646, ZNF655, ZNF700, ZNF703, ZNF76, ZNF777, ZNF780B, ZNF865, ZNHIT1, ZRANB1, ZSWIM8, ZYX
Column: 41467_2020_20087_MOESM11_ESM.xlsx-Supplementary_Data_8B-MohammadiVg_THYROID
Caption: S-LDSC. We determined that the non-coding annotations retained the bulk of the overall signals (**8**)  Supplementary Dataset 8

Paper: PMC7721881 (part 79 of 81)
